Paper: PMC11449786
Gene lists read by software from the paper's tables and supplementary files (Rummagene). Names were converted to human gene symbols, whatever the organism studied; row order is not kept.

Column: 41380_2024_2573_MOESM1_ESM.docx-2-Nearest_gene
Genes (12): BDNF, COMT, CRHR1, DRD2, FKBP5, HTR2A, NGF, NR3C2, OPRM1, OXTR, TPH1, TPH2
